Gene lists read by software from the paper's tables and supplementary files (Rummagene). Names were converted to human gene symbols, whatever the organism studied; row order is not kept.

Genes (25): ALK ANK3 BRAF CSMD1 CSMD3 DCC DNAH5 DNAH6 DNAH8 GNA11 GRM3 HYDIN IDH1 LRP1B MAP2K1 MGAM NRAS PADI1 PCLO PTCH1 RP1 RPS27 THSD7B TLR4 WHR1
Column: v1.xml-Table_1-Gene

Paper: PMC7180098
